Paper: PMC11336057
Gene lists read by software from the paper's tables and supplementary files (Rummagene). Names were converted to human gene symbols, whatever the organism studied; row order is not kept.

Column: SYB2-18-143.nxml-TABLE_2-EMT_marker_gene
Genes (8): CRLF1 DKK1 FBLN1 FSTL3 IL15 INHBA SPOCK1 TGM2

Column: SYB2-18-143.nxml-TABLE_3-mRNA
Genes (10): CTTNBP2 HOXC4 NOSTRIN OR5L2 PCSK1 PLD5 RBPMS2 SERPINE2 SLC14A1 SPON2

Column: SYB2-18-143.nxml-TABLE_5-Gene
Genes (7): AR ATF3 DGKK HHIP HSD3B2 MID1 SRD5A2
